Paper: PMC4993344
Gene lists read by software from the paper's tables and supplementary files (Rummagene). Names were converted to human gene symbols, whatever the organism studied; row order is not kept.

Column: aging-08-1485.nxml--Gene
Caption: the lobes (Supplementary Figure 7). After combining the EWAS results from each of the **3**  The most significant CpGs from our EWAS of HD status across three brain regionsTMEM8AIDEGRIK2DDCTSPYL5CHP2KRI1LRRK1LCE1FLOC642846RGPD8RGPD1
Genes (11): CHP2, DDC, GRIK2, IDE, KRI1, LCE1F, LRRK1, PGAP6, RGPD1, RGPD8, TSPYL5
